Paper: PMC11960653
Source: Rummagene, which extracts columns of genes from supplementary tables. Genes are given as human symbols even where the study used another organism, and not in the table's order.

Column: mmc1.pdf-2-Antigens; mmc4.pdf-43-Antigens
Genes (6): LAPTM4B, MYC, PROM1, SOX9, POU5F1, NANOG
